Gene lists read by software from the paper's tables and supplementary files (Rummagene). Names were converted to human gene symbols, whatever the organism studied; row order is not kept.

Genes (1576): FANCD2, REV3L, GRB10, USP9X, U2SURP, ANXA3, ATP13A3, TPM4, BDP1, PIK3CA, NDRG2, DDIT4, JUN, ATP5MC1, PTP4A1, PGD, GFUS, RIOK3, CDC42BPA, MIF, DUSP1, JRKL, ZNF148, DCTN2, COL4A1, ZNF106, RAB8A, FHL2, MAP9, NSA2, SAA1, JMJD1C, LYPD2, SLC25A33, SMIM26, KRT5, MT-ND5, RAD23A, PTP4A2, SLC20A1, APEH, TMEM14B, RB1CC1, RDH11, PSMC1, GOLGA4, MYO1B, DIAPH2, TMSB4X, ERO1A, LIFR, RAB11FIP1, DCBLD1, SERINC3, TTC9, MICAL2, BRD2, H1-0, MTDH, CCNG2, APC, CDH3, CHD4, IBTK, SMG1, PLP2, ALDH7A1, CCND1, ZNF638, TMEM123, NMT1, RAB1B, MRPL47, YAP1, BIRC6, TAP1, FN1, CXCL17, GSDMD, WDHD1, PUM3, MCM7, EXPH5, RAI14, PLRG1, SH3BGRL2, KNL1, SPINK5, CNBP, TAF1D, LAMA3, PPID, GBP6, MDN1, CCL5, ENDOD1, MAPK6, ACTL6A, GSPT1, PDPN, CSRP2, COXFA4L2, BRCA2, CDK5RAP2, EMP2, CKS2, YIF1A, RPS6KA3, TPM2, SMC3, RPS4Y1, FMO2, ELOB, MCM4, LGALS1, DCAF13, CALD1, USP34, ENAH, UGGT1, NEFM, HLA-E, TGFBI, TCOF1, SERPINH1, FKBP14, GSN, GPNMB, CD9, ILF3, CBX5, S100A2, NAV1, PTK2, NUP155, PNRC1, SLC39A10, CDK7, PARG, NSUN2, NOP56, SPRR2A, MRPS35, LPCAT1, TMPRSS4, TUBA1B, RPL24, RIPK2, MYO1C, EEF1B2, PSMA2, CASP3, TMPRSS11D, PSMD7, TIMM17A, SNX4, PKP3, RASA1, TRAM1, TMEM43, YIPF5, F3, SCPEP1, TXNRD1, DNAJC21, MXRA5, LARP4, KLHL24, ATXN10, SERPINE2, ORC5, ZFC3H1, RPL37A, NUTF2, KIF20B, GRSF1, EIF4A3, BAZ1A, MAP3K13, CCNT2, SLC38A2, TIMM13, RBM25, ERC1, PFN2, IGF2BP2, LRRC47, CLMP, TRIP6, TARS1, RPS28, KPNA2, RAB11A, TMEM230, TTC14, HSP90AB1, EIF2S3, RPS29, PHLDA1, HSPA9, KLF3, NDUFB3, HSPB1, DNAJC19, DNAJC2, THOC2, EIF1AX, GCC2, NDUFAF2, CD46, RPS15A, RTN4, ATG12, ACOT7, AGO2, EFNB2, MYO5A, SRP19, CXCL8, VIM, ALYREF, SOD1, MRPS25, MTFR1, GPATCH4, PPFIBP1, SYNE2, CDK13, SNRPD3, DNASE2, CENPW, NTS, VCL, IMP4, TMEM14C, BLVRB, PYGL, ADM, NMI, FKBP1A, SOWAHC, PTPRZ1, PTPRK, SCRN1, ITGB6, SMC1A, NAA20, ESRP1, DHRS7, REXO2, DCXR, COL1A2, NACA, SSU72, ARL8B, HPF1, NUPR1, HSP90B1, FBXO32, NFE2L2, AFF4, GSDME, LPAR6, PPIA, KRT78, IL13RA1, AKR1C3, PGM3, SMC6, DNAJB4, AP1S1, POP1, NT5E, KLK5, LRRFIP1, AATF, COX8A, DNMT1, TRPM7, CLDN7, NIP7, ECM1, EHF, VCP, RBM26, GSTA4, ABCC5, TPR, DSP, RPS7, CLIC1, DSC2, TSPAN6, HNRNPF, EEA1, HILPDA, RCN1, SRRM1, KTN1, R3HDM1, GLG1, GCLM, CFAP97, PFDN2, HEATR1, ACTN1, LAMP3, GTF2F2, NOLC1, VPS4B, OGA, MAGEA10, RNF114, PPP1R12A, UAP1, GSR, ZNG1E, RAB25, ANAPC13, PLEK2, MARK3, HNRNPR, PTGR1, BRMS1, BTG1, ATP5MG, DDX21, EPRS1, NR3C1, DYNLL2, ACAP2, NME1, ITPR2, MTREX, FAM120A, URI1, AMOTL1, HOMER1, CAP1, UCHL1, IGFBP7, GLUL, CLTC, SFN, SIPA1L3, DHX9, KRT6B, MACF1, NDUFA5, UBA6, RPS21, POMP, CCT8, CFL1, HSPA8, CLIC4, SPRR1A, MMP10, JAK1, PSME2, COA3, IL18, FMNL2, CENPF, ALDH3A2, PRSS22, EIF3I, TSC22D1, PPP2R5E, KLHL42, PA2G4, NCF2, CPLANE1, DAPL1, MED10, CAB39, XRCC6, CD2AP, PSMD12, OAS3, BAZ2A, UBL3, YWHAZ, TXLNG, IL1B, SEMA3A, ITGB5, RPLP0, SEPTIN7, ANKRD12, AKAP9, MAP7D3, ATP5F1B, ARID4B, ALDH2, APOL6, SMARCC1, MRPL58, EFR3A, PPP4R1, NIFK, NUP153, ITGA5, PGRMC1, SLC6A8, HIF1A, DROSHA, RPL10A, PITX1, ARL6IP1, EIF3A, WAPL, IGFBP2, FTL, EIF4G1, ASAH1, INHBA, UPP1, SCAND1, NIPBL, EPB41L2, SOX4, MED13, TMED2, ILF2, CDC20, PTN, AHR, RHOB, TGM3, SLC36A4, DDX46, CBX3, NDUFAB1, ATP5MC3, ANKRD36B, MRPS33, CUL5, POLQ, EIF3D, BIRC2, FLII, CTNNA1, GLS, TRIP11, RBM3, PRDX5, ASPH, LNPEP, TNRC6B, YPEL3, SLC35E1, NDUFB4, BUB3, NDFIP1, CTSL, CSTB, IWS1, ITGAV, APLP2, ZBED11, ENO1, PLS1, EMP3, MRPS12, VBP1, TMEM65, LEMD1, RPS5, FAP, LITAF, ABLIM1, RBMX2, SETX, DYNLRB1, SEC63, MDK, SACS, DDX60L, IRAK1, GPX2, IGF1R, ERGIC3, XPO1, DNM1L, ERH, OSTF1, IFI6, MUC4, MYOF, VMA21, THRAP3, CENPE, EPCAM, RRP1B, TUBA1A, MSL1, SEMA3C, UBXN4, MRPL54, PLEC, STN1, CAVIN1, SYPL1, SREK1, CCL4L2, VPS13C, MLF1, BUD31, MMP13, NDUFB9, CMIP, TMEM179B, CLIP1, FOSB, ATP5PD, NDUFA1, IL36A, GNB4, ATP1B3, EPS8L1, SMDT1, TM9SF3, ROMO1, RSL1D1, FABP5, MALT1, CAMSAP2, SYAP1, CLU, BNIP3, NDUFB5, SELENOW, GOLT1B, RPS13, AHCTF1, PDGFC, NUDT14, ADGRF1, PDE7A, A2ML1, UQCC3, MCTS1, SRSF5, TP53AIP1, JUNB, ANAPC16, MICOS10, C6orf62, CRCT1, SCOC, RPL32, OSER1, SCAF11, CNFN, MRPS7, ARMC10, DYNC1H1, PPIE, H3-3B, HUWE1, MAP3K20, PPL, MFN2, HLA-F, PRXL2A, AIMP2, ATP11B, RPL13A, TMPRSS11B, FKBP2, BNIP3L, LTN1, PLEKHA5, PITRM1, SPRR2E, SLPI, SEM1, RPL26, RPS2, MBNL2, IFI27, HNRNPDL, POLR2I, NOL11, ACTR2, ADH7, DTX3L, CLDN4, SHMT2, ARPC1A, KDM5A, SOX2, DDT, GJB2, SETD2, PCBP2, TENM2, RNF7, YWHAG, RUVBL1, EIF3G, VARS1, NLN, NAE1, PDIA5, TAGLN2, SUMO2, FAU, RPN2, TUBB, EGFR, SYNPO, PSMD1, ATAD5, CCT5, PON2, CAPN2, TCEAL9, RNF213, STK3, MAL, SCD, PHLDB2, PPT1, JARID2, CMC2, RCC2, GLRX3, CS, LZIC, DDX56, MANF, TIMP1, VAMP7, MIMS2, SERPINE1, HSPA4, UBE2V2, DDX17, SUCLG1, CCDC71L, CD44, PDP1, PCNX1, BAZ2B, SAT1, MGST2, YBX3, CAPNS1, DFFA, LSM1, MUC1, BCAP31, THBS1, SPRR2D, MAGEA6, NKTR, CST3, NIN, LONP1, CES1, DDX42, FGFBP1, EIF4B, RPS19, AREG, ALDH3A1, SPINT2, DYNLL1, LRBA, RPL39, HMGB3, UQCRFS1, DENND2C, RPLP2, PLAU, DIAPH1, ATMIN, ZKSCAN1, BPNT2, CCZ1, ACTG1, MRPL36, THUMPD3, TIPARP, TGIF1, ITGA3, EIF4A2, TRIML2, CNPY2, VSNL1, MYO1E, ANXA5, PARP9, GPT2, ATF3, PRPF40A, LMO4, UMPS, GAPDH, LGALS7, ICE1, NHERF1, PPP4R3A, YARS1, ATP2A2, PI3, GDI1, CALML3, MT1G, DAZAP2, KRT17, YIF1B, B2M, MTUS1, KRT13, NEFL, CNOT2, ATF4, DHRS3, DUT, ELMO3, PSMD4, LY6K, DSG3, NFKBIZ, PANX1, NAA15, FLRT2, ZC3H13, AKR1C2, USP24, WASHC4, SERPINB5, EPS8L2, GSTM3, NDUFS6, UTP14A, GNL2, TFRC, PRSS8, IRX2, AP3S1, HSBP1L1, UCHL3, RPL15, CCAR1, POLD2, EMP1, SRSF1, PFKP, RARS1, GLTP, ACADM, CDC5L, PLAC8, DPP3, LARS1, IL6ST, ASAP1, S100A12, ANXA2, AHNAK2, USP7, EIF2AK1, ITGA6, ODC1, KRTCAP3, LARP1, LAMP2, MDM2, WBP11, HPRT1, WDR36, IER2, CDH1, CDC37, TAOK1, RPL9, FER, IFIH1, ACTB, GCHFR, MMP12, COPB1, SRI, DSE, GRPEL2, UQCR11, KCNK6, RPS27A, MYL12B, PKM, PDCL3, WDR43, CTNNAL1, TIMP3, S100A9, RPL38, MX1, KLK13, ZNF639, TPM3, NRIP1, AP1M2, KHSRP, SERPINB13, RPL12, MT-CYB, PPP1R15A, ATP6AP1, PDZK1IP1, ARPC1B, UBA1, RPL10, KPNA1, EBNA1BP2, NQO1, SPINK7, RPLP1, PMEPA1, TTC1, IL27RA, IL32, MAGOHB, WDR46, SPCS3, WASF2, HLA-A, PDAP1, LUZP1, RHCG, TSPO, SEC31A, NAA10, ETF1, AP2B1, RNF145, SLFN5, CHCHD10, OSBPL11, DENR, BASP1, NBDY, RESF1, LAMB3, ACTR3, GATAD2A, CA2, CNN2, RFC2, RPL27A, TXNDC12, FCER1G, TMEM147, CD47, PARP14, TUBB2A, PUS7, CAMK2N1, COG5, DHRS9, NDUFS8, RPL23A, ZNF655, ERCC6, MYH9, SFPQ, MAOA, SON, GAL, PARK7, SUB1, FAABTP, PPP6R3, PHIP, S100A8, NEDD4, RPL14, KRT10, NDUFV2, ATL2, DDX3X, ANXA11, ATRX, LTBP1, INTS8, CD81, UBE2G2, KRT4, POLR2J, ARFGEF1, TRIO, SBSN, SEC13, VMP1, AGFG1, CTSB, PERP, PDZD8, MCCC2, PLAAT4, AQP3, RALBP1, KRT7, SQSTM1, DERL1, CDK6, UBL4A, SLK, MRPL32, PPFIA1, FAT1, IL1R2, ATP5PF, SLC25A5, MFSD12, OTUD4, AGR2, ITGB1, IDS, GNPTAB, NCK1, PSCA, SEL1L, STAT2, OCIAD2, PSMD8, PATJ, MCM3, MAP4, PRSS23, BOD1L1, TMEM59, DIAPH3, RPL18, PRRC2C, BPTF, EIF2AK2, BLTP1, BICD1, LUM, ATP1A1, PIR, HEPHL1, CEP295, WASHC5, PTHLH, COL1A1, TRIP10, GOLGB1, PSMC5, CEBPZ, B3GNT5, G3BP1, MIEN1, L1CAM, ZFX, PKP4, ST13, FCF1, NCCRP1, DYNC1LI2, SEC61A1, XIAP, GDI2, NCOR1, TMBIM1, ACOT9, NFIC, TUBA4A, EXT1, FTH1, PPP2CA, CSRP1, GSTA1, INTS6, GTPBP4, MELK, ERBIN, IGFBP5, TNNT1, HPGD, GALNT6, MX2, PSMD2, USO1, PDCD2, CTTN, CCT2, AIF1L, TXNDC17, DDX60, SACK1B, MCM6, RPS27, ZNHIT1, PMPCB, AP3B1, DICER1, PRDX2, KMT2E, ANXA1, NRG1, AKAP12, RAC2, MSN, IPO7, ASCC3, ATP5MF, PDS5A, EIF4G2, KLK10, CTBP2, LMNA, PSMA7, PARP1, CRNN, UBA52, PTPN11, ACTN4, TWF1, CBR1, RPS3, UBR2, RAB21, MAP1B, TIMM8B, PTBP3, CEP57, CLCA4, SPOPL, HLA-B, PCCB, POLR1D, ITGA2, TMPRSS11E, GPX3, SH3KBP1, TMA16, CASP4, FOS, ITPKC, ADAM9, TXN, FXYD3, SQLE, RPL7L1, DCAF7, MRE11, DEFB1, MRPS21, NDUFA9, SIVA1, TACSTD2, ASPM, PSMC2, STAT1, ARLN, HNRNPL, KIF5B, KHDRBS1, ARHGAP5, ATAD2, BBLN, CLIC3, LAMC1, MIS18BP1, ZBTB35, RAB12, MMP1, TBCA, TNC, USP14, KLF5, FLNA, TNFRSF12A, PRR11, RAB38, KPNB1, SELENOP, SDHD, DCUN1D1, CENPN, IQCB1, SKIL, SLC25A13, ANO1, WASHC2A, EIF5B, IFI16, NUDT1, SHTN1, BMAL2, ATP2B1, BRIX1, ATXN1, NSD3, PRDX1, CCNB1, SACK1D, EXOSC9, LDHA, PHF20L1, CKAP4, NUP58, TMED7, CYCS, NR4A1, CCL3L1, NUCLEOLIN, RIGI, HSPA1A, MTMR2, GLO1, KRT18, CYP4F11, MCM2, SMARCC2, SERPINB2, CAND1, ZNF426, TANC2, PALLD, CRYAB, CRISP3, SELENOS, TMEM167A, GNPNAT1, FXYD5, LGALS3BP, MAGEA1, UBE2C, MAX, RIMOC1, DENND10, SERPINB3, GPBP1, UBR5, CLDN1, FLNB, SSR4, BSG, HEXB, IL1A, ABCF1, CEACAM6, DCUN1D5, MACROH2A1, HNRNPM, TMSB10, NUP62, KRT15, MGST1, ADAM10, USP47, RBM42, SRPK1, CHD7, GSTP1, GTF2F1, AHSA1, CLSTN1, FDFT1, ANKRD37, ACAT2, RANBP2, DSG2, HYCC1, REEP5, RINT1, LIMS1, TLN1, HDLBP, LSR, SNW1, KRT6C, HECTD1, TCP1, EP300, ELL2, GLIPR1, RPL5, BAZ1B, PIK3C2A, MT-ND3, EIF1, DUSP5, OSMR, EPS8, PAF1, MTHFD2, COXFA4L3, CYSRT1, SASH1, ADAR, LCN2, NDUFB7, STAG2, ZFR, SIPA1L1, TAP2, HSPB8, KPNA3, PRKDC, KLK11, EPHX1, CXCL14, IL7R, SPEN, OS9, MGA, RPS10, LIMA1, PTBP1, CLEC2B, VEGFA, SNRNP200, KRT19, C6orf132, AMTN, CCT3, CYRIB, EEF2, CD24, CCDC82, FKBP4, PDCD11, SLTM, SPRR1B, ZC3HAV1, DST, CSTA, CKB, SRSF8, IFITM2, MARCHF6, GALNT7, TNPO1, CCL4, BTG2, UTP20, TRIM2, ROCK2, BIRC3, SNRPB, PLS3, TUBB4B, ELP5, KMT2A, CTSZ, CTNNB1, IFIT3, CHD1, XPOT, CEP350, UPF3B, PEBP1, EIF3B, H1-2, MAP4K4, CCNL1, WWC2, DNAJC15, PAIP1, MRPL21, SPTBN1, YBX1, HSPA5, STK17A, EIF2S1, NUP85, H2AJ, MAN2A1, HSPH1, PTGFRN, DYNC2H1, UBE2A, NBN, DIP2B, OASL, CSNK1A1, PIP4K2C, EIF4G3, UBLCP1, QSER1, ANKRD28, SMARCA4, MRPL20, IFITM3, HTATSF1, MYO10, SLC16A1, MYADM, INTS13, ZNF451, CDC6, ATOSA, SOD2, TPM1, TTL, TPI1, LGALS3, MTSS1, LYPD3, LAMC2, SLC38A1, MAGEA4, RBP7, CALR, ANKRD11, HOPX, PAWR, PDLIM7, ERAP2, ZFP36, MYL12A, TMEM40, CIBAR1, TRIM56, KIF2A, VEGFC, FXR1, UBE4B, CWC15, RPN1, TJP1, PAX9, THBD, GART, GID8, PDIA3, SMS, GNAS, TUBA1C, RPS25, ANXA7, TBL1XR1, IPO5, DPH3, ADIRF, HNRNPU, FSTL1, PTPN12, RAB32, CFAP58, PHPT1, RAB5IF, DHX29, SMARCA5, NFKBIA, MBD2, MED14, SPAG9, RPL37, KARS1, FAM91A1, RNF141, CCDC174, ABCE1, ASH1L, CNIH4, NUP107, CCDC124, NOPCHAP1, COX7C, CCL3, FTSJ3, DKC1, BRCC3, AOPEP, RAP1B, GNG12, SNX10, FSCN1, KDM1A, CCT6A, COPS6, RPL35A, TMPRSS11A, ALDH1A1, SMCHD1, TWSG1, LPGAT1, SRP9, HELZ2, TAPBP, RPL4, S100A6, ATF7IP, CDKN2A, MKI67, SSBP1, TCF3, BUD23, RBM39, PRSS27, NTRK2, SRPK2, TM4SF1, CD82, ATP6V1F, UFD1, CTSV, PPDPF, AP3D1, ELF3, IL1RN, IQGAP1, CCDC14, MUC21, CWF19L2, COTL1, HNRNPA2B1, GOLPH3, MXD1, NIBAN1, PUF60, MYL6, LNX1, HNRNPA1, H3-3A, PRP4K, RPL31, APP, RECQL, HCAR2, TIMM23, PSMB3, MARCKS, EDEM1, FNDC3A, CTSC, ATP6V1C1, HACD2, ANKRD17, KDELR2, NIBAN2, WDR70, STMN3, TALDO1, ISG15, TRRAP, PDXK, PSME4, SDCBP2, YLPM1, CEACAM5, BAD, SPRR3, SRA1, STK26, C1orf116, SLF2, BRD4, GJB6, ANKIB1, IGF2R, KRT75, LGALS7B, UPF2, FAM50A, MTHFD1L, KIF1B, PARP4, ITGB4, CKAP5, WARS1, SAFB, TCERG1, DEK, CD74, FAM76B, CD109, FAR1, ACLY, PLK2, ROCK1, STMP1, NDUFB1, MCMBP, UBB, TPRG1, AKR1B10, EIF3M, PXN, MT1X, APOL1, ENSA, ANLN, CUX1, HSPE1, LMO7, EBAG9, SRFBP1, RIF1, YES1, DDX39A, PRKRIP1, RICTOR, NOC3L, S100P, SCEL, NOP10, MAP4K5, F2RL1, LCP1, MAP3K2, LPIN1, SLC2A1, AARS1, ZFYVE16, B4GALT1, ARHGAP21, GNB1, ANKRD49, CLSPN, PUS7L, NFKB1, CAST, UQCRB, C19orf33, HIGD2A, BLCAP, DCBLD2, OLR1, INTS11, FMR1, SETD5, RPL21, AKR1C1, VPS13B, KLF7, CD151, FH, KRT6A, LY6D, MRPS23, FBLIM1, STRAP, SLURP1, RPL13, NFAT5, NEMF, RASSF8, LSM7, PTEN, PLXNA1, RRBP1, VAMP3, UQCRH, OSBPL8, EIF3K, LRRC59, NAP1L1, AIFM1, TRIM25, NDUFS5, PRDX4, PHB2, TXN2, CFLAR, LRPPRC, CYB5A, PTRH2, VDAC1, MFN1, NKAP, AIM2, RPS16, CPAP, BMS1, SLC52A2, DAZAP1, ID1
Column: 13073_2024_1320_MOESM5_ESM.xlsx-cluster9_diffgenes-gene_id

Genes (1399): MRPL12, EPCAM, SPRR2E, DNAJB1, CLIC1, CALR, STOM, DYNLRB1, SCN9A, COL1A1, NDUFB4, FOS, SF1, ZFP36L2, SYNM, NIBAN2, PLCB1, CAPZB, RAB11FIP1, SPICE1, HBP1, IFI27L2, SCAF11, RAB1A, CHSY1, CHD6, UFC1, PARK7, CENPE, JUNB, HDAC1, CDH3, UBE2B, DIAPH3, PRSS8, SELENOF, BUB1B, IFI6, ROCK1, MSI2, H1-0, SNRPD2, GSTP1, HMGCS1, SAR1A, SMG6, LTBP1, DYNLL1, SQOR, BAZ1A, MPHOSPH8, DYNLT1, ADM, GAMT, PSCA, DSTN, MRPL11, HMGA1, RBX1, GPATCH8, TRAPPC3, RGS1, SMC2, SLC16A1, RPS18, CUL5, TAOK1, RFC3, TMOD3, FOXE1, RHOA, ERCC6L2, MAP3K11, IFIT1, ATP2B1, OAS1, AKIRIN1, CLIC3, EP400, CHD8, MYLK, FBXO32, E2F7, RPS23, MUC4, LCN2, MT-ND5, LIMA1, TRIM29, PIGX, SEC11A, RABGAP1, GLUL, VSNL1, PGD, ENOSF1, CCNDBP1, GOLGB1, KRT6B, TMED4, TTC9, RNPC3, CYSRT1, SEPTIN9, WDHD1, TTF1, NDFIP2, ITGA6, XRN2, CENPC, NDRG1, VPS4B, FGF19, MCM8, CCNG2, EPS8L1, N4BP2L2, AIF1L, S100A16, CHD3, SF3B6, SERP1, ADH7, CCDC18, CSNK2B, C19orf53, ACAT1, MRPS5, NDUFV1, MPLKIP, EIF4EBP1, CCDC190, IFI44, COPS9, PFN1, LARS1, TRIT1, S100A2, SPART, DDIT4, ZMPSTE24, GPC1, EIF4A2, UNC45A, ZFC3H1, ENO1, PDP1, SLC2A1, PTPRZ1, MAGOH, SPRR2A, KIF20B, CTNNA1, SPTBN1, MRPL21, TALDO1, MYO6, RPS15A, FN1, PCMT1, NUFIP2, DGUOK, GPX2, DGKH, EHMT1, CEP192, GPRC5A, WDR83OS, AURKB, CLTA, RPL10, APOBEC3C, KRT6C, BPTF, GIPC1, SOST, CITED2, DLGAP5, RAB25, ODF2L, RIF1, FERMT1, ACTR2, MNAT1, ORMDL2, HAUS1, CPNE3, TBCB, RPL7A, RPA3, CCL20, AURKA, ATP5MJ, NOP56, DSP, STAG1, TOP2A, ID3, RPLP0, RNF168, ZNF462, ECM1, MRPS33, SRI, PPFIA1, PTS, PPA1, RBM25, DECR1, CDC25B, DGLUCY, DBF4, COQ4, CWF19L2, SPP1, LSM7, MRPL14, KRT4, PLS3, EEF1B2, ATAD5, IFNGR1, RND3, PDCD10, GLRX5, ABCC3, HES1, PSME2, TXNRD1, RPS21, SMC1A, PRDX4, RPL18A, TMA7, DPP7, C1S, PSD3, YLPM1, C1orf116, SPCS3, MUC1, MT-ND2, PSMC3, IL1R2, SUPT16H, SPINK5, LRRC8A, IFIT3, SUMO1, SEC16A, HINT1, ETFB, CD59, CARD16, DYNC1H1, PFDN2, COL3A1, CDK12, RAD51AP1, MYL6, B3GNT5, CCSER1, CSTB, NCOA7, LMNB1, PFDN5, ANKRD49, MT1E, GPBP1, SUMO3, MRPL13, UACA, LPIN1, A2ML1, PRR14L, SLC38A1, HSPB1, IQGAP1, SLC44A1, HSBP1, BRCA1, TUBB, HNRNPF, ATF3, KLK11, SMIM26, H2AC6, AKAP13, DYNC2I1, SELENOP, AHNAK2, CASK, SH3GLB1, SURF6, POLR1D, ATRX, PNN, ARPC2, BCAP29, CSRP2, S100A4, SNX3, ASAH1, GNAS, RAD23B, CNN3, EPHA2, RPS10, AKR1C2, ADIPOR1, PRSS27, ETS2, CERS3, NUDC, KMT2E, SFN, PTHLH, ZFAND5, ADI1, KNTC1, RNMT, GFUS, LSM5, NUCLEOLIN, SOX4, SGO2, CD63, TNRC6B, MYL12B, GSR, SERINC2, NRDE2, CTSB, TMEM40, LARP1, H1-5, RBM28, DGKG, TMSB10, DKC1, CBX6, NUDT14, ANKRD17, ATP6V1D, LAMTOR2, ACAP2, KMT2A, CNTNAP2, BIRC5, LAMTOR5, POLR2K, TXNL1, GSTM1, KIF18A, STOX2, KRT14, OSGIN1, MIMS2, CRYAB, HERC2, NSD1, TRAM1, GADD45B, LGALS1, SRSF3, REXO4, PARP1, NEIL3, RPL37, KTN1, LINS1, IGF1R, C1R, XPA, PI3, RPS5, TNPO1, GLA, S100A7, CTSV, URM1, PSPC1, LUC7L3, ARGLU1, ATP5MC1, RNF141, GTSE1, TCEAL4, UBE2V2, IL1RN, SDCBP2, CCDC34, DLD, PPP4R3A, ANXA2, CRABP2, SAPCD2, CSE1L, TP53AIP1, UCHL1, DPH6, LAMTOR1, CKAP2L, ANXA1, UBC, PTGES3, TRIP10, COX8A, PRSS22, ARL4A, ANXA11, XRCC2, KIF23, HLTF, ACTN4, CST3, LTAP1, TIPARP, BOD1L1, MICOS10, TMEM59, ELOC, SOX15, DUT, SERPINB2, CD24, SMAD3, YARS1, RALA, RBM8A, NUSAP1, PIAS2, NIN, GLRX3, TUBB4B, MYH11, GPX4, NSD2, CES1, SECISBP2, TIMM8B, CEP57, CARHSP1, PTPA, SLC7A5, TRPM7, SLC7A11, TNFSF10, MIS18BP1, ATP1B3, HDGFL3, SDC1, PPIE, TKT, IL18, CENPH, DUSP11, PDS5B, LYPD2, TUBA1C, VAMP8, PKM, LY6E, CABYR, CSTA, PHLDA1, CTNNBIP1, UBA52, ABHD4, PRR13, BBLN, HMGN3, WNT5A, MDM4, SELENOW, DHRS9, ABCC1, PRRC2B, SH3BGRL2, HSBP1L1, METAP2, RPL36, IER3IP1, COX6C, OAZ1, CCNB1IP1, GABARAPL2, SERBP1, ZBED11, TGM3, RPS4Y1, AKR1B10, UBE2L6, EIF3H, PRKX, NDUFA5, APOL1, CCT5, RER1, ZFP36L1, UBE2A, XPO1, SMARCA5, DHX36, NACA, SBDS, KRT6A, GGCT, HNRNPK, ASXL1, ASPH, PTN, CALM2, IWS1, PPP1CB, PDCD5, DDX46, ARHGAP11A, ABHD5, CHMP2B, KRT16, EID1, PCBP1, TM2D3, MT-ND1, SERPINB13, CENPW, TMBIM1, DENND2C, ARPC5, NDUFB6, MRPL20, RPN2, COL7A1, PSENEN, PTBP3, TNFAIP2, PHF19, TGFBI, RFC2, S100A8, AP3B1, PSMB2, PFDN6, NCBP3, PLBD1, TMEM245, NTMT1, HLA-B, PRRC2C, ERICH1, SERPINH1, RPS25, CTTN, SLPI, ATP6V0E1, SERPINB3, NAP1L1, PDCD4, NT5C3A, METTL2B, NSD3, KRT17, DDX42, UBL5, CALML3, INO80, SELENOK, GNG5, SMC5, TMPO, ASH1L, SREK1, GCHFR, ST13, RPL6, EIF3K, BRD3, UPP1, DNAJA1, ALDH3A1, BUD23, NUDT5, FLII, EDF1, TSPAN6, SBNO1, PIM1, EIF4G2, BEX3, RB1, RSBN1L, RMND5A, ATP5MK, HLA-DRB1, KIF15, DZIP1, KPNB1, IDH3B, ITGB1, NDUFS5, SGK1, KATNBL1, EZR, CD74, PSMB9, HNRNPU, ARL6IP5, HMOX2, CYP4F3, CAPG, CTNNB1, GDI2, KLK5, H2AZ2, MT-ND4, NAT10, THOC2, NUTF2, COXFA4L3, HLA-DPA1, SLC35F2, CLTB, ACADM, RPS28, PTGR1, ETHE1, TOPBP1, NSRP1, CNTRL, TDP1, UGDH, ANKRD36B, SPC25, CCL4L2, SPRR3, MRPL36, RRBP1, PCBD1, SMC3, JRKL, ARF4, H3-3B, IPO5, PRDX2, CAPNS1, DENND10, POLG, MAVS, HEBP2, HMGXB4, MAP1A, PDIA4, VPS29, NDC80, JPT1, UBAC1, NCOR1, RNASEH2C, H2AC20, SMC4, MUC21, VIM, KRT19, MYO19, RPL41, RPL23A, RPL19, FANCI, SFT2D1, FMO2, HSPA9, KYNU, ANO1, KRT5, NTRK2, GPNMB, LAMC2, PPIG, S100A11, YWHAZ, PMAIP1, CBX5, NT5C2, OPTN, ATP5F1A, PPIA, DSG3, RPL35, TRIM56, GTF2H5, FREM2, SDHD, RPS6KA5, C9orf78, MT1X, ZC3H14, ZFP36, GPT2, IFT25, CEP152, LNX1, MAPKAP1, POR, CHCHD3, CAV1, FKBP2, GALNT11, NEB, MDH1, G6PD, BAIAP2, ACIN1, CRCT1, B4GALT1, OFD1, ANKRD12, TPR, SH3BGRL3, RPS16, RBIS, ZFAND6, CDC123, LSM2, MARK3, MEGF9, CEP295, MRPL41, SAMD9, SBSN, SELENOS, MIA2, SUN1, DAPL1, USP40, SEMA3C, SPINT2, NAA16, AREG, CASP1, PEBP1, PARP2, TP53BP1, SFXN1, CIT, DNM1, RPL30, ZGRF1, LAMB1, ARID4A, RPL3, CMPK1, MDK, JTB, AK2, SSNA1, MPDU1, TMPRSS11B, EIF4G1, MRPS10, S100A12, FXYD5, KMT5A, HMGB1, AKR1C1, STN1, GIGYF2, C6orf132, BRCA2, PRSS3, SERPINE1, CHCHD2, SERPINB4, GSTZ1, CIP2A, GSN, TMEM14B, CDC42, CRBN, ATP1B1, CLCA4, NDUFB3, MAPK10, PSMB7, ASPM, TCEAL9, TCERG1, ARPC3, H4C3, GAA, ITM2B, SASH1, EIF1, RBM39, C19orf33, CDK5RAP2, NAMPT, OPA1, PTGES2, KIAA0586, RPS27L, TPX2, EPS8, F3, ZC3H13, ABCC5, MOB1A, ABRACL, OAT, HMMR, KLK13, CBX3, S100A13, PHACTR4, CKAP2, POM121, CA2, CYC1, FTH1, SRRT, CRIPT, YY1, FXYD3, NDUFA8, ATP5IF1, RIOK3, NUP214, TMBIM6, SET, RPS11, EZH2, YPEL5, STAT1, MCPH1, AKR1C3, CHMP5, GNG12, NUF2, CHCHD1, IDI1, DUSP1, S100A6, PLSCR1, SERPINB6, SCEL, ATP6V0B, SCAPER, DLG1, GJA1, MZT2B, RTN4, KRT18, CRNN, CRYBG1, USP8, ABI1, SDR16C5, CHMP2A, LIMCH1, SRP9, ERRFI1, MLH3, CENPX, MYL12A, ATOSA, GRPEL2, SACK1A, RANBP9, TMEM116, CCT6A, PDZK1IP1, KMT2C, FABP5, RAB9A, PCLO, KDELR2, U2SURP, CDCA5, GSTA1, CIAO2B, RNASEH2B, TCOF1, RPS19, PDCD6, SPCS2, RAB10, TNPO3, ODC1, REEP3, VRK1, PDHA1, MSANTD4, CAMTA1, LYPLA1, RCCD1, ICE2, TRIM16, TMPRSS11E, CNIH4, PLAC8, HILPDA, COMMD6, CCND1, BST2, CDC42BPB, SOX2, RTF1, PERP, CLDN7, NCAPG2, CLCA2, ATP5MC2, EMP1, UBL3, RPL7, SPRR2D, HERPUD1, TSPAN7, AP3S1, ENSA, KRT8, RPS3A, RNF181, IGFBP4, MMADHC, VEGFB, STK17A, RBM33, SPCS1, ZFX, COPS2, ALDH7A1, ARID4B, CASP4, ECPAS, MT-ATP8, ERO1A, PABPC1, EXOC4, HMGB3, HLA-E, PDLIM1, FADD, TOMM7, KLF6, NAA15, RXRA, INTS6, BSG, ADGRF1, S100P, COA6, PPP1R12A, DHCR24, MAFG, CCAR1, COXFA4L2, KIF21A, ATP5F1C, COPZ1, MAL2, ANKRD36, HSPA1B, PRPF4, HUWE1, ACTB, CDC50A, POLA1, KRT13, FNBP4, DZIP1L, GTF2I, CEP290, IGFBP5, MRPS2, CD164, LRPPRC, GOLGA2, PLIN3, SDCBP, ECH1, ZDHHC12, PYGL, SEC61G, LAPTM4A, RFC1, NIPSNAP2, MYO1B, CTNNAL1, BLVRA, NUCKS1, EPHX1, EXOSC2, DIAPH2, RSRC1, RBM19, ZMYM2, FAM76B, CHCHD10, SNRPA1, RBM26, PSMA7, LGALS3, BAZ1B, HOPX, CAP1, COL1A2, COL27A1, TARS3, OCIAD2, NAP1L4, FAM3C, MARCHF5, MRPS31, SFSWAP, UBE2E3, DAZAP2, MXD1, ANP32B, SETX, SPRR1B, FOXM1, LARP7, EEF1A1, TOMM70, SPINK7, DAPP1, CNFN, PLAUR, FNBP1, EIF3I, OST4, MT2A, PAXX, S100A14, HLA-C, COX7A2, BHLHE40, XAF1, LEPROT, CENPF, CRIP2, CXCL2, MGST3, STC1, TRA2B, LMO7, ESF1, SKP1, MX1, RRM1, HSP90AB1, FST, CDKN1A, IL20RB, SLCO3A1, MTMR2, H1-4, UQCRH, TUG1, BEST1, RPS4X, EGFR, KRT78, SERPINB1, EBNA1BP2, RAB6A, COX6B1, NDRG2, MPHOSPH9, MT1G, PPT1, FAM32A, CDK16, BTF3L4, LSG1, TRUB2, EHF, IFITM2, MT-CYB, AKR1B1, DEFB1, MAP1LC3B, PDAP1, SSR1, CENPU, RNF11, MTHFD1, TXN, MYCBP2, MEAF6, ECT2, EEF1D, EEF1E1, KIF14, IFITM3, LMNA, CCL4, RECQL, ARL8B, C12orf75, HIGD1A, ABLIM1, PRR11, PLAU, SH3BGRL, ESCO1, DYNC1I2, STMN1, RBMS1, LUM, SNX9, SETBP1, HSPA1A, PSMB8, ATP5ME, PSMA2, TOP1, COPS6, HMGB2, MIEN1, DSG2, MAL, CFAP251, SEC61B, VTA1, NUPR1, PIR, ACO2, AQP3, GPATCH2L, PHLDA2, CCND2, EMC3, TNFRSF12A, HLA-DRA, DDX24, AIM2, RPL12, POLE3, MPZL2, HELLS, ARID5B, BRK1, ZNF106, TPRG1, GAS6, GJB2, TPM4, ELP5, SERF2, NTS, ANKLE2, TICRR, MKI67, ABCG2, NOM1, RALGDS, MRRF, LAMP2, WASF2, NF1, KNL1, PPP1R13B, SF3B2, CLIP4, CUX1, ISG15, RPL15, THBD, EIF3J, ZNF185, IFI27, CPAP, BDP1, TMEM123, BZW1, SYNGR2, ZNF638, MT-ND3, SLFN5, UQCRFS1, MAP1B, WSB1, ABHD2, KRT15, EIF6, MAF, B2M, PDCD6IP, RPL39, S100A9, PRDX3, CHURC1, DPY30, NLN, COL17A1, TPD52, PCBP2, DDIT3, PSMD8, DYNC2I2, NOTCH1, DICER1, C15orf40, MARCKS, CLEC2B, VAMP3, RPS26, CCNK, CD99, MPHOSPH6, RACK1, SPDL1, HSPE1, PDIA6, MEF2A, ADIRF, CHD2, CRISP3, NT5C, SYNE2, CEP78, RPL13A, MRPL33, PHPT1, PCM1, SAA1, SEPTIN7, NEMF, MZT2A, COXFA4, CUTA, VPS26A, HPGD, NDUFAB1, PAIP1, S100A10, PARPBP, SURF2, ARHGAP5, SLURP1, CEACAM5, UBE2I, MGAT1, TMEM45A, NUP205, TMEM106B, DDX31, RAB11A, HJURP, NOP10, RABL6, BLTP1, ELOB, FHL2, SPAG5, H2AJ, SPRR1A, TMSB4X, DBI, RSRC2, BLVRB, RAB18, IL36A, TAX1BP1, ATF4, NDUFC2, RDH11, DDX55, HSP90AA1, EIF5, UPF3B, SUCLG1, PSMC1, ARLN, PPL, PRDX6, BLM, SERPINB5, PLEC, EPB41L1, IGFBP6, PAPOLA, KRT7, FAT1, FADS1, FAM133B, POM121C, NCAPD2, ABCA1, LTO1, TIMMDC1, ZKSCAN1, DDX17, EIF4A3, SLK, PSMA5, RPS3, AHCTF1, CCDC88A, RAC1, RNF213, RAB2A, OSTF1, MKLN1, MIF, ACTG1, TACSTD2, CXCL17, ATP5PF, MPC2, SMCHD1, ECHS1, PAX9, FKBP3, QSER1, SEC11C, PSMB1, OLFM1, PRDX1, SF3B5, FSCN1, GSDMC, SRP14, NDUFA11, REXO2, UBB, GTF3C5, ANKRD37, MCTP2, CEP126, GLO1, CEACAM6, KIF4A, TXNDC17, ATP5MG, ERP29, DNAJC2, CINP, KEAP1, PPDPF, SSBP1, SNRPG, AFG3L2, APP, RPL9, SNRPC, SUB1, TMPRSS11D, POLR2I, CKAP5, SUDS3, RHCG, MGME1, SCP2, HSPB8, ANKRD36C, TARS1, SND1, RPL18, POLQ, AP2S1, IPO9, CDCA2, TFRC, TMEM50A, FAM111A, CREG1, CPT1A, AASDHPPT, DEGS1, BCAS2, CXCL8, SLTM, PALLD, ZNF706, TMEM14A, SIVA1, DUSP5, CEP350, RPL21, CEP128, SSRP1, CCDC82, COL4A1, PPCS, TMPRSS11A, NCCRP1, UTP11, TRIP11, HNRNPA2B1, PPP2R5C, CXCL14, MRPL32, CHD1, SSU72, LAMB3, ERAP2
Column: 13073_2024_1320_MOESM5_ESM.xlsx-cluster10_diffgenes-gene_id

Paper: PMC10985969 (part 4 of 12)
